Paper: PMC7593408
Gene lists read by software from the paper's tables and supplementary files (Rummagene). Names were converted to human gene symbols, whatever the organism studied; row order is not kept.

Column: Table_1.xlsx-Phytochemical-Targets-Targets_Acquisition
Caption: and 11 metabolites. All the interactions among the phytochemicals and targets are listed in **Supplementary Table 1**  Acquired targets for identified phytochemicals in SZJ extract  Click here for additional data file
Genes (446): RXRA, GSR, SCD, OGDH, AMY1A, ADIPOQ, COMT, PPARD, CPT1A, MTAP, GRIN2D, ABCC1, CDKN1A, DDIT3, THRB, HADHA, SF3B3, GABRA2, TREM1, SCN4B, IKBKB, ABL1, ICAM2, KDR, CREB1, AMY1C, ADH5, MTOR, FADS1, PARP1, CFB, HTR2B, CASP9, GRIN2A, ALB, SOD1, MPO, SCN1A, SCN5A, GABRG2, SERPINE1, HSD11B1, PDE4D, TRAPPC3, HSD17B1, SCN10A, AHR, HNF4A, GLO1, ATP5F1A, STK17B, SIGMAR1, HMOX1, F2, CSNK2A1, NFE2L2, NDUFS1, SREBF1, MFGE8, CYP2B6, GABRP, MMP9, RUVBL2, GPER1, ADRA2C, ATP5F1C, BACE1, CYP2C8, PPP1CC, MAPKAPK2, CA3, IMPA1, IRS2, FASN, PMP2, CA14, C8G, CA4, GABRA6, AGPAT2, HAO1, LCN2, HTR1B, FKBP1A, PRKCA, APOB, ABCA1, CA12, EIF3F, ECI2, CLOCK, HTR2A, PLIN2, BMAL1, ADRA2B, AURKB, IL6, DRD2, EIF2AK2, CDK6, FIS1, RIDA, CHRNA7, CPT2, XDH, SOAT2, GRIN3A, SEC14L2, MT-CO1, UQCRC2, PPP3R1, SLCO1B3, DRD3, DHODH, GABRA5, NPR3, CYP1B1, PLIN4, MAOB, PPT1, SCN3A, SHBG, PKIA, ANXA5, CALY, GABRG1, SLC31A1, ATG7, SQSTM1, SCN7A, PPIA, SCN2A, PRDX5, PRLR, SCN11A, AKR1C2, RELA, FAP, UBA1, SOAT1, PDE4B, PLA2G2A, SOD2, CA5A, NOS3, LTB4R, GABRB2, FURIN, CYP27B1, BMP2, NFKBIA, CALM1, HTR1A, GSTP1, SCN2B, BAX, BMP7, FADS2, NR1H2, CCNA2, RXRB, ALDH2, TTR, PLA2G2D, MMP3, CCND1, MTTP, SULT2A1, CA7, GLTP, LALBA, NCOA2, ADH1C, CYBB, NR3C1, ELOVL6, TLR4, HCK, PLA2G2E, ERN1, VLDLR, FABP1, KIF11, NUDT9, NR1I3, NFKB2, NFKB1, SLC8A1, SYK, ESRRG, MAPK14, BCHE, ACADS, VEGFA, ARF1, CDKN2A, SRC, UGT3A1, MFN2, ACHE, LGALS7, BDNF, ACTB, GRIN2C, SIRT1, MAPK8, FFAR1, CA5B, CYP1A2, GLI1, PTK2B, CSF2, GABRA3, CYP3A4, CD36, SLC7A3, YWHAE, GRIN3B, PAEP, NOS2, CDK5R1, MT-ND1, ICAM1, ARNT, COX6C, ARF6, CTNNB1, HTR2C, F3, PYGL, KLF4, APOA2, HOXA10, IL1B, PVR, CNR2, HSPA5, PTGR1, ALDH5A1, SULT2B1, PGR, GPX1, CES1, INSR, ACADM, CASP1, IL32, HNF4G, HDAC2, LIPB, HSD11B2, PON1, ADAM17, PLG, CHRM2, LTF, SCN9A, CLPP, JAK1, GADD45A, CYBA, TNF, ATP1A1, CMA1, NPPB, FABP6, MCL1, COX7B, GPBAR1, TRPV1, GABRA1, STS, BCL2L1, ABAT, DRD5, ADRA2A, MYC, COX7A1, PLA2G1B, GCG, SCN3B, PNP, ATP5F1B, CDK2, CYP19A1, DNMT1, COX6A2, GABRQ, AR, LPL, AKR1C1, NQO1, UGT1A1, HTR1D, PCK1, LTB4R2, NQO2, ACOX1, MAPK3, BECN1, EDN1, GLRA3, CA6, HADHB, ATP1A2, MAPK1, AKR1B1, GRIN2B, COX4I1, ECH1, IFNG, ABO, AGER, KCNH2, PLAU, ESR1, NLRP3, GABRA4, VDR, MIF, TYR, CHRNA2, GC, AKT1, PTGS1, DRD4, COX6B1, VCAM1, CBR1, PIM1, NR0B2, CSNK2B, CCL2, RCVRN, GABRB3, ACSL3, CASP3, KANSL3, CTSV, CASP7, CNR1, CA9, MMP2, CAT, HTR3A, ACAA2, ACOT12, GABRG3, STAT3, FOXO1, CHEK1, EGFR, PPP3CA, PDX1, ABCC5, H2AX, TGFBR2, PRKCB, INS, GLP1R, PPARG, LY96, S100B, MFN1, BNIP3, MT-CO2, NR1H4, GSK3B, NR1H3, SQLE, HIF1A, ATP1A3, CA1, FCAR, RHO, PIK3CG, RTN4R, LSS, NCOA1, HRAS, APOA5, CYP2E1, EGF, SORT1, MAPK10, CXCL8, SCN4A, TNFSF10, GABRE, SCN1B, GBA1, MMP7, NR3C2, CCL3, GABRD, EPHB4, COX5B, BCAT2, HSP90AA1, HIBCH, TOP2A, ANG, NR1I2, CYP1A1, AMY1B, BCL2, CASP8, PRKACA, XBP1, HSD17B11, DRD1, ELOVL4, GUCA1A, HDAC9, PAH, FECH, CA2, TP53, COX5A, ESRRA, ARG1, EIF2S1, GABRB1, CTSD, SCN8A, ESR2, MMP13, PPARA, CEBPB, ABCB11, AKR1C3, IRS1, RXRG, DDX6, GRIN1, HSPA2, COX7C, PTGS2, PDK4, ACADSB, COX8A, GM2A, APP, ESRRB, ITGAL, ACSL4

Column: fphar-11-01320.nxml--Target_mRNA_bases
Caption: were compared and analyzed, 71 target intersects were further determined and are listed in **Table 4**  Information of anxiolytic effects related targets of SZJ extractACSL4ADIPOQADRA2AAKR1C1AKT1ALDH2ALDH5A1ANGAPPATP1A1ATP1A3BCAT2BDNFCATCCL3CHRNA7CNR1CNR2COMTCOX1COX2CREB1CTNNB1CXCL8CYP2E1DNMT1DRD2DRD3DRD4EDN1ESR1ESR2GABRA1GABRA2GABRA3GABRA6GABRG2GLO1GM2AGPER1GRIN2AGSK3BGSTP1HSD11B2HTR1AHTR1BHTR1DHTR2AHTR2BHTR2CHTR3AICAM1IL6INSMAPK1MIFND1NOS2NR1I2NR3C1PAHPON1SCN1ASHBGSIRT1SOD1SQSTM1TGFBR2TNFTP53TRPV1
Genes (8): GABRA1, GAPDH, HTR2B, HTR2A, HTR1B, HTR1A, GABRA3, GABRA2

Column: fphar-11-01320.nxml--No
Genes (19): RPS18, RPS28, RPS21, RPS16, RPS5, RPS24, RPS23, FAU, RPS20, PSMD1, RPS27, RPS25, HTR1E, RPS15, RPS17, RPS13, RPS29, RPS19, RPS26

Column: fphar-11-01320.nxml--Gene_Symbol
Genes (71): HSD11B2, ESR2, GABRA3, DRD3, INS, DRD2, CREB1, SOD1, TNF, MAPK1, CXCL8, HTR3A, BCAT2, MIF, GSK3B, GABRA1, ICAM1, EDN1, MT-ND1, ADRA2A, GSTP1, DRD4, ATP1A1, HTR2A, CCL3, HTR1A, MT-CO1, ATP1A3, NR3C1, TGFBR2, NOS2, GRIN2A, ALDH2, AKT1, CYP2E1, GM2A, GLO1, HTR1B, ANG, ALDH5A1, GABRA2, ACSL4, AKR1C1, PON1, CTNNB1, GPER1, TRPV1, BDNF, CNR1, CNR2, COMT, TP53, HTR1D, NR1I2, HTR2B, APP, CAT, DNMT1, IL6, SHBG, SQSTM1, CHRNA7, HTR2C, ESR1, PAH, SCN1A, GABRG2, ADIPOQ, MT-CO2, SIRT1, GABRA6
